Source: Rummagene, which extracts columns of genes from supplementary tables. Genes are given as human symbols even where the study used another organism, and not in the table's order.

Genes (7): GAPDH HMOX1 IL6 NOX4 SOD1 SOD2 XDH
Column: ijms-22-01764.nxml--Gene
Caption: Sigma (St Louis, MO, USA). The primer sequences for each gene are shown in **Table 1**  The primer sequences for each geneIL-6GPx1CatHO-1NQO-1NOX4SOD1SOD2XOAhRGAPDH

Paper: PMC7916706
